Gene lists read by software from the paper's tables and supplementary files (Rummagene). Names were converted to human gene symbols, whatever the organism studied; row order is not kept.

Genes (12): BAZ1B, BTRC, EGR1, FANCL, FBXW11, GAPDH, GLS2, ITCH, NEDD4L, RAPSN, SALL2, SMURF1
Column: 42003_2025_7531_MOESM1_ESM.pdf-0-Gene_Name

Genes (7): CARM1, PRMT1, PRMT2, PRMT3, PRMT5, PRMT6, PRMT9
Column: 42003_2025_7531_MOESM3_ESM.xlsx-s2-b

Genes (9): BAZ1B, BTRC, FANCL, FBXW11, ITCH, NEDD4L, RAPSN, SALL2, SMURF2
Column: 42003_2025_7531_MOESM3_ESM.xlsx-s3-a

Genes (6): ACSL4, EGR1, GLS2, GPX4, PRMT1, SLC7A11
Column: 42003_2025_7531_MOESM3_ESM.xlsx-s5-c

Paper: PMC11790878
